Source: Rummagene, which extracts columns of genes from supplementary tables. Genes are given as human symbols even where the study used another organism, and not in the table's order.

Genes (5): SOX2, POU5F1, HAND1, NANOG, GATA6
Column: ijbsv14p1586.nxml--Primer
Caption: with 1% formaldehyde for 5 min at room temperature and quenched by adding of 0.1**2**  Primer sequence for ChIPOct3/4SOX2NANOGGATA6HAND1

Paper: PMC6158719
